Gene lists read by software from the paper's tables and supplementary files (Rummagene). Names were converted to human gene symbols, whatever the organism studied; row order is not kept.

Genes (183): B3GNT2 CHST7 FUT3 MGAT4A ST6GALNAC3 B3GALT2 GALNT13 GCNT4 POFUT4 NDST3 UGGT2 MGAT4B GALNT10 HS3ST1 LFNG EXTL2 CSGALNACT1 GALNT3 CHST15 NDST4 ALG1 POMT1 EXT1 MGAT2 MGAT3 ALG9 ST6GALNAC2 NDST2 UGCG A4GNT B3GALT5 HS6ST3 B3GALNT2 SLC35D2 FUT9 DPM3 ALG8 FUT5 HS3ST4 GALNT17 HS3ST3B1 ST8SIA2 CHSY1 MGAT5 HS2ST1 CHST10 GALNT2 GAL3ST1 B4GALNT4 SLC35A2 POMT2 B4GALNT3 SLC35A1 POMGNT1 ALG11 B3GALNT1 ALG3 GALNT7 FUT1 CHST8 ST8SIA3 CHST11 RFNG GCNT1 FUT8 B3GNT8 EXTL3 B3GNT6 GALNT9 POFUT2 CHST13 B4GALNT1 EXTL1 SLC35D1 FKRP UGT8 ALG12 B3GAT3 GALNT6 DPM1 ST6GALNAC6 HAS1 GALNT4 MGAT1 HS6ST2 A4GALT MGAT5B CHST4 B3GNT5 ALG2 SLC35C1 GBGT1 CHST9 UST SLC35A3 GALNT12 CHST1 C1GALT1C1 MFNG CHPF B4GALNT2 CHST3 B3GNT3 CHST5 ALG10 GALNT14 GAL3ST3 LARGE1 FKTN FUT6 B3GAT2 HS3ST5 GALNT8 DPM2 ALG14 HS3ST2 SLC35B2 CHST14 GAL3ST4 B4GALT3 HS3ST3A1 SLC35B1 B3GALT1 DPAGT1 GALNT15 GALNT11 ALG13 ST6GAL1 FUT7 ST6GALNAC1 GAL3ST2 B4GALT2 B4GALT7 HAS2 ST3GAL1 B4GALT4 B3GALT6 ST3GAL6 C1GALT1 OGT GALNT1 SLC35B3 XYLT2 B3GAT1 HS6ST1 ST3GAL5 GCNT3 CHST2 FUT2 ST3GAL2 ALG5 B3GNT7 B4GALT1 ST6GALNAC4 ST8SIA4 B3GALT4 XYLT1 ST8SIA1 ST6GALNAC5 EXT2 ALG6 ST8SIA6 POFUT1 B4GALT5 B3GNT4 ST3GAL3 CSGALNACT2 SLC35B4 POFUT3 GALNT5 B3GLCT ST3GAL4 B4GALT6 GCNT2 ST8SIA5 LARGE2 HAS3 ST6GAL2 CHST12 CHST6 UGGT1 NDST1 FUT4
Column: 13238_2016_260_MOESM2_ESM.xlsx-Sheet1-Unnamed_2
Caption: Supplementary material 2 (XLSX 38 kb)

Genes (75): GALNT2 DPAGT1 FUT8 ALG13 SLC35B1 HS6ST1 MGAT1 SLC35B4 GALNT13 B3GAT3 CHST4 C1GALT1 HS2ST1 A4GNT GCNT2 GALNT12 B3GALT1 B4GALT2 XYLT1 GALNT4 FUT6 ALG8 CHST13 ALG11 POFUT2 B3GALT2 GALNT3 ALG1 ALG9 GALNT7 POFUT1 ALG5 LARGE1 POMT1 B3GNT5 SLC35C1 B3GLCT B4GALT7 SLC35D1 RFNG SLC35B3 GALNT11 SLC35A2 GALNT1 B3GALT5 CHST11 POFUT3 B3GALT6 UGCG DPM1 B4GALT1 ALG3 NDST2 ALG14 MGAT2 ALG12 GALNT10 GALNT5 UGGT1 ALG6 UGT8 EXT1 CHPF ALG2 B4GALT3 A4GALT B3GNT7 GALNT14 POMT2 B3GAT1 SLC35B2 EXTL3 GALNT6 ALG10 OGT
Column: 13238_2016_260_MOESM2_ESM.xlsx-Sheet1-Unnamed_14
Caption: Supplementary material 2 (XLSX 38 kb)

Paper: PMC4853316
